Paper: PMC6063960 (part 4 of 4)
Gene lists read by software from the paper's tables and supplementary files (Rummagene). Names were converted to human gene symbols, whatever the organism studied; row order is not kept.

Column: 41598_2018_29472_MOESM6_ESM.xlsx-SP_hub_genes-ITGB6
Caption: We used a threshold of MM ≥ 0.8 to identify hub genes and identified **5**  Supplementary Table 5
Genes (228): ABCA4, ACTBL2, ACVR2B, ADGRA3, ADGRB1, ANGPTL7, ARSH, ASCL4, ATP8A2, B4GALNT2, BCAS1, BNC2, C1QTNF12, CADM2, CALHM4, CAPN12, CAPN14, CAPN8, CBLN2, CECR2, CFAP47, CHST2, CLDN14, COL11A1, CSDC2, CTNND2, CTSV, CYFIP2, CYP27B1, DACH1, DMBT1, DNAJC6, DPP10, DSG2, DSG4, EDN2, EHD3, FABP9, FBP1, FGF18, FGF5, FGG, FYB2, FZD3, FZD6, GAS2, GCNT2, GLRA2, GMCL1, GNG4, GP2, GPC5, GPRC5D, HHAT, HOXC13, HSD17B2, IL31RA, KLK12, KRT25, KRT26, KRT27, KRT28, KRT31, KRT32, KRT33A, KRT33B, KRT34, KRT35, KRT36, KRT38, KRT39, KRT40, KRT71, KRT72, KRT73, KRT74, KRT75, KRT81, KRT82, KRT83, KRT84, KRT85, KRT86, KRTAP1-1, KRTAP1-3, KRTAP1-4, KRTAP1-5, KRTAP10-1, KRTAP10-10, KRTAP10-11, KRTAP10-12, KRTAP10-2, KRTAP10-3, KRTAP10-4, KRTAP10-5, KRTAP10-6, KRTAP10-7, KRTAP10-8, KRTAP10-9, KRTAP11-1, KRTAP12-1, KRTAP12-2, KRTAP12-3, KRTAP12-4, KRTAP16-1, KRTAP17-1, KRTAP19-1, KRTAP19-5, KRTAP2-1, KRTAP2-2, KRTAP2-3, KRTAP2-4, KRTAP24-1, KRTAP26-1, KRTAP29-1, KRTAP3-1, KRTAP3-2, KRTAP3-3, KRTAP4-1, KRTAP4-11, KRTAP4-12, KRTAP4-2, KRTAP4-3, KRTAP4-4, KRTAP4-5, KRTAP4-6, KRTAP4-7, KRTAP4-8, KRTAP4-9, KRTAP5-1, KRTAP5-10, KRTAP5-11, KRTAP5-2, KRTAP5-3, KRTAP5-4, KRTAP5-5, KRTAP5-6, KRTAP5-7, KRTAP5-8, KRTAP5-9, KRTAP7-1, KRTAP8-1, KRTAP9-1, KRTAP9-2, KRTAP9-3, KRTAP9-4, KRTAP9-6, KRTAP9-7, KRTAP9-8, KRTAP9-9, LHFPL1, LHX2, LRAT, LSMEM1, LY6G6D, LYG2, LYPD6, MARVELD3, MEX3A, MGAT5, MLLT11, MSI1, MYCN, MYO3B, MYPN, NEK10, NKAIN3, OLFM3, OXCT2, PADI1, PADI3, PCARE, PDZRN3, PHKA2, PINLYP, PIRT, PLEKHG4B, PPP1R1C, PRR9, PWWP3B, RASEF, RIMS2, RNF152, RNFT1, RTKN2, S100A3, SAMD5, SCAND3, SEC14L2, SERPINA4, SEZ6L, SHF, SHISA2, SLC12A8, SLC18A1, SLC27A6, SLC35F3, SLC39A10, SLC40A1, SLC4A3, SLC5A8, SLCO5A1, SMOC1, SNX31, SOX9, SPIRE2, SPRR4, SPTBN5, SRD5A2, SUSD4, SYT7, SYTL5, TAGLN3, TCHH, TCHHL1, TEX15, TM4SF19, TMC7, TMEM132A, TMPRSS11E, TNN, TRIM9, VSIG8, VTCN1, WNK3, WNK4, ZNF780A, ZNF883

Column: 41598_2018_29472_MOESM6_ESM.xlsx-HF_hub_genes-TMIGD1
Caption: We used a threshold of MM ≥ 0.8 to identify hub genes and identified **5**  Supplementary Table 5
Genes (30): ALOX15, CYP26A1, DLX1, DLX2, FAIM2, HRNR, HS3ST4, KRT9, LDB3, LECT2, MPL, NEFL, OR6C65, PHGR1, PRAMEF19, PRR27, SFTPA1, SFTPA2, SHISA9, SLAMF9, SLC30A8, SLC5A5, SPINK6, SPINK9, TBX4, TRIM49, TRIM64C, TRIM73, ZC3H11D, ZNF816-ZNF321P

Column: 41598_2018_29472_MOESM7_ESM.xlsx-Sheet1-gene
Caption: IL17AHi and IL17ALo samples, including 25 up-regulated in the IL17AHi group (see Supplementary Table **6**)  Supplementary Table 6
Genes (71): ACTA1, ADIPOQ, AFF2, ALOX15B, APELA, ATP1B2, AWAT1, AWAT2, CBLN2, CCL13, CEACAM5, CNN1, CYP4F11, CYP4F2, DDX3Y, DEFB4B, DES, EPB41L4A, ERMN, FABP7, FABP9, FOSL1, GFAP, GLDC, GPATCH4, GPC3, GPM6A, GSTM4, HLA-A, HLA-C, HLA-DRB1, IGLL5, IL36B, INA, KIF5A, KLK1, KRT26, KRT28, KRT9, KRTAP2-3, KRTAP4-12, KRTAP4-3, KRTAP4-9, KRTAP9-2, LCE1E, LGALS7, LGR5, LIPN, LPAR5, NSRP1, PATL1, PCOLCE2, PDK4, PITPNB, PM20D1, PRSS16, PSG4, ROS1, S100A12, SFRP4, SH2D5, SHISA2, SNRPA1, SPRR3, STC1, STMN2, TAF13, TCHHL1, TMPRSS11D, TUBB4A, USB1
